Paper: PMC7131892 (part 197 of 222)
Gene lists read by software from the paper's tables and supplementary files (Rummagene). Names were converted to human gene symbols, whatever the organism studied; row order is not kept.

Column: NIHMS1554664-supplement-Sup_DataSet_6.xlsx-Go_Neuron_MDD-Unnamed_80
Genes (65): ABCA12, ABHD3, ACVR1B, ANO5, ATF2, BTBD2, CACNB2, CACYBP, CCL2, CDC45, CEP97, CHRNA2, CLEC10A, CREB1, CUBN, DBNL, DNAH7, DND1, DYNC2LI1, ENG, ESRRA, EXOC7, FANCI, FAT3, GABRR2, GAPDHS, GIP, GLCE, GRIK5, HRH3, IL1R2, IRGM, KCTD13, KIF18B, KLHL3, MARS1, MTNR1B, MYH9, NGF, NIBAN2, NRXN1, NUP62, P2RY6, PGC, PRAME, PRKACB, PROCR, PSPH, PTPN13, RANBP2, RAP2A, SAP18, SEPSECS, SGIP1, SLC10A1, SLC27A1, SLC27A4, SNX19, SUV39H2, TAF1B, TCEA2, TOP1, TPX2, TSHZ3, UBE3B

Column: NIHMS1554664-supplement-Sup_DataSet_6.xlsx-Go_Neuron_MDD-Unnamed_81
Genes (64): ABCC4, ABHD17C, ACSL1, ADCY5, ASB10, ASH1L, ATP6V1G3, BMAL1, CARS1, CBX5, CCL8, CDC25B, CDC42BPA, CEP63, CHRND, CLOCK, CLRN1, CTNNA3, CXXC1, CYTH1, DAG1, DHCR24, DRD2, DYNC2I2, EIF5AL1, GRIN1, GSK3A, HDAC1, HMGN3, HNRNPU, KCNJ8, KLHDC8B, KRAS, MAPK8IP1, MAVS, NCS1, NDST4, NUP205, OPRM1, PCDH17, PCSK5, PDGFRA, PLA2G2F, POLR2L, POP5, PRDM12, PRKAA2, RAB1A, RAB8B, RANGAP1, RAP2A, RET, RLN2, RXRA, S1PR2, SHTN1, SLC26A9, SLC8A3, SNPH, STXBP3, TICRR, TRMO, TTYH1, VPS16

Column: NIHMS1554664-supplement-Sup_DataSet_6.xlsx-Go_Neuron_MDD-Unnamed_82
Genes (61): ADCY6, ANO1, ANO6, APBB2, ART4, BST1, CD180, CLCC1, CLIC4, CLIC5, CMTR1, CNR1, CNTRL, CSNK1D, DNAI4, DYNC2H1, EIF2S1, ERMP1, ERRFI1, FBXO4, GRM8, HDAC5, HIF1A, HNF1A, HPCA, IL6, KCNT1, KIF24, KIF3B, LRPPRC, MAPKAPK5, MRPL58, NCOR2, OSR1, PADI2, PAIP2, PAPSS1, PAXIP1, PBX3, PCDH7, PLA2G4D, POLR2A, PPP1CC, PRDM2, PRR5L, SEPTIN9, SHMT1, SLC32A1, SMG1, SREK1, TBC1D9, TEKT3, TGFBR2, TM9SF2, TMC2, TMEM59, TRPC4AP, UCHL1, USP8, WAC, ZC3HAV1

Column: NIHMS1554664-supplement-Sup_DataSet_6.xlsx-Go_Neuron_MDD-Unnamed_83
Genes (61): ACSS1, AGAP2, ALDH5A1, ARHGEF7, ARID1A, ARID5A, ATG2A, AUTS2, BBOF1, CAMK2D, CAV1, CDK5, CEP131, CES5A, CHEK1, CTNND1, DAPK3, DCXR, DDX19B, DMP1, DNAJB1, DYNC1H1, ECE1, GAB1, GABRG2, GCN1, GGA3, GLUL, IFT74, IRF4, KATNA1, KCNJ2, KIF11, LCMT2, LUM, MAPRE1, MMP11, MYB, NALCN, NKX6-1, NPAS4, NRXN1, NUP85, PER1, PIK3R3, PKD2L1, PPP3CA, PREX1, PTPN22, RLF, ROBO1, ROCK2, SETD2, SLC26A11, SMARCA5, SRSF12, TBC1D19, TLR4, TMEM216, TRMT1L, ZC3H14

Column: NIHMS1554664-supplement-Sup_DataSet_6.xlsx-Go_Neuron_MDD-Unnamed_84
Genes (59): AASDH, ABCA5, ABHD12, ACOT11, AGT, ARL2BP, ARL3, BLK, BRD4, CHRM1, CLCN2, CR2, CREB1, DNAH10, DUS1L, E2F1, EFNA5, EGR2, EMP2, FBF1, FOLR3, GFI1, GGT5, GRIN2A, HARS2, HNRNPR, IFT43, INPPL1, KCNS1, KDM5B, KERA, MACROH2A2, MEPE, MKKS, NDUFAF2, NLGN1, NOD1, P2RX1, PAQR7, PCDH15, PDPK1, PIWIL4, POLR1G, PPARG, PXN, RAPGEF2, RIPK1, RNF20, RSAD2, SLC61A1, SLC6A2, SMAGP, SRC, SVIL, TGS1, TICAM1, TTBK1, U2AF1, VAMP8

Column: NIHMS1554664-supplement-Sup_DataSet_6.xlsx-Go_Neuron_MDD-Unnamed_85
Genes (60): ABHD6, ADRB2, APP, ARG1, ARHGDIB, ATP6V1C1, BAG3, CACNG8, CCN3, CD46, CDH2, CENPE, CHEK2, CHRNE, CHTOP, CLCNKB, COQ5, CSAD, CTNND1, CTSZ, DBH, DNAAF4, DNAL1, DPY30, DR1, DVL1, DYNC1H1, DYNLRB1, DYRK1A, EMILIN1, GART, GGT1, GHR, GHRH, GPER1, HARS1, HAUS3, HTATIP2, HTR2B, KCNIP3, KLC1, MYO7B, NELFA, NPY2R, NRN1, PEBP1, PPME1, PRKAA1, PSMA8, PUM1, RPRD1B, RTF1, SETD1A, SMPD3, SMYD3, STEAP4, TLK2, TNP1, TRPA1, TSC1

Column: NIHMS1554664-supplement-Sup_DataSet_6.xlsx-Go_Neuron_MDD-Unnamed_86
Genes (59): ADORA2A, AGO4, APBB1, APH1A, ARRB1, ASIC2, BMP6, C6orf89, CCNK, CCR7, CD68, CEP76, CEP89, CPEB3, CPSF4, DSCAM, ESD, FBXL18, FBXO11, FOXO3, FRK, GAP43, GGTLC2, GNG2, GRM7, HSPA2, IWS1, KCNJ13, KIF21A, KIF4B, KIF5A, KMT2A, LOXL4, NAE1, NIPAL2, NLGN1, PDE4B, PKP4, PLB1, PLK4, POPDC1, PRKCB, PSKH2, RPA1, SASH1, SERPINE2, SFI1, SLC12A5, SLC22A10, SMARCB1, SON, SPEF1, SPP1, STX4, TARS1, TCEA1, TSEN34, UBE2B, UBQLN1

Column: NIHMS1554664-supplement-Sup_DataSet_6.xlsx-Go_Neuron_MDD-Unnamed_87
Genes (57): ANKRD9, ATP2B2, ATXN1, BEST3, CABIN1, CACNG1, CAMK2G, CELF3, CEP290, CHAMP1, CHST4, CLCNKA, CLOCK, CLSTN1, DAG1, DRC2, DTL, DYNC2I1, EIF2B2, EIF2S1, EIF4EBP1, ENDOG, F3, FBXW7, FGF23, FLT3LG, GRIN3B, GTF2F2, HAVCR2, HSF1, ILK, JOSD1, KIF3B, KLF4, LIPH, MIB1, MTTP, NLGN2, PARS2, PHF19, PRDM5, PYGO2, RARS1, RBP4, SEPTIN7, SLC39A14, SMAP1, SNX3, SNX6, SYT17, TMEM108, TMOD2, TRMT61B, TTN, U2AF1L4, UBE2B, VAMP2

Column: NIHMS1554664-supplement-Sup_DataSet_6.xlsx-Go_Neuron_MDD-Unnamed_88
Genes (58): ACSL6, ADRA1B, AKAP9, ANO3, BBS2, BBS4, BCL6, BLOC1S6, CAMK2D, CAPRIN1, CD36, CHEK1, CNP, DAB2IP, DAGLB, DCTN1, DDX19B, ETFBKMT, FGD3, GABRA4, GNAT1, GPHRB, GPR68, HADH, HGD, HIRA, IDE, IFT81, IL17F, ITGB7, KCNC4, KIF5B, KIT, LDLR, MAPRE1, MPC2, NRDE2, PALLD, PCDHB1, PHF19, PITPNM2, PRC1, QARS1, RAC3, RGCC, RHBDD3, RYR2, SAFB, SH3D19, SHISA9, SNCA, SRC, SRSF2, SUPT5H, TNP1, TUSC3, WDR82, WIPI2

Column: NIHMS1554664-supplement-Sup_DataSet_6.xlsx-Go_Neuron_MDD-Unnamed_89
Genes (58): ABHD14A-ACY1, ACR, AKAP9, AQP1, ARHGEF7, BTRC, CEP55, CHMP2A, CLCN3, CLEC7A, CPSF4, CTSC, DNAH3, DNMT3A, DYNLL2, EGR1, FGB, FKBP1B, GABRB2, GNAI2, HAUS6, HTR1B, KATNAL1, KCNC1, KCNN4, KCNQ4, LDB1, LIPC, LRRC4B, LRRIQ4, MAP3K7, MBD5, MCC, MGST3, MUC20, NR2E1, NTRK3, NXF1, OPRL1, PAN2, PATZ1, PITPNM3, POP7, PPP3CA, PRDM9, PSMD4, PTPRM, RBM14, RCAN1, RHOT2, SETD1B, SFRP1, SPCS2, SUPT7L, TAOK2, TCTN1, TTC21B, WNT5A

Column: NIHMS1554664-supplement-Sup_DataSet_6.xlsx-Go_Neuron_MDD-Unnamed_90
Genes (54): ACAP2, ASPG, ATAD2B, B9D2, C2CD2L, CCDC40, CDKN2A, CELF5, CEP43, CHRNB4, CORO1A, CPN1, CPT1A, CRHR1, CTR9, DAG1, DESI1, DSG4, ENPP7, GLRB, GLS, HMGA2, HTR2B, KALRN, KANSL1, KCNA5, LIN7B, LLGL1, MAGOH, METTL21C, MKKS, NSD1, PARD6A, PDX1, PIK3C2G, PSMB4, PSMC2, RAC2, RACK1, RIMKLB, SKAP1, SLC17A7, SLC26A1, SLC4A5, SMOC2, SNX4, SOCS2, SOX10, TAF5L, TANK, TENM2, TRMT10C, YIPF2, ZC3HC1

Column: NIHMS1554664-supplement-Sup_DataSet_6.xlsx-Go_Neuron_MDD-Unnamed_91
Genes (54): ABCF3, AP3B1, APOA5, APP, ARFGEF2, CADM2, CARM1, CEP78, CFAP263, CHMP1A, CLU, CRY2, CSNK1E, CTSG, DAB2IP, DHX9, DPP6, ECT2, ENY2, EP300, ESR1, FBXL13, GMPR, HELLS, HMGN1, IGF1R, IHH, KCNH6, KMT2D, LATS2, LRRN4, LRRTM2, MARS1, MICAL3, NAPA, NPFF, NUP35, ODC1, P2RX3, PARD6A, PKD2, PODXL, PROCA1, PTPRM, PUS1, SCD5, SEMA5A, SLC1A6, SLC22A25, SRSF2, TAF12, UCP2, WWOX, ZAP70

Column: NIHMS1554664-supplement-Sup_DataSet_6.xlsx-Go_Neuron_MDD-Unnamed_92
Genes (55): ACSF2, ADCY10, ANGPT2, APC2, APOA4, ATM, ATP1A3, CACNA1A, CACNG6, CACNG8, CAT, CHMP4A, CLPB, CSNK1G3, CSPG4, CTNNB1, DALRD3, DARS1, DSCAML1, ELOA2, ENOPH1, EPC1, FBXO31, FKBP1B, FSCN2, GRIN1, GZMH, HAUS3, IWS1, KDM3B, MAGOH, MRPL58, MTF2, NPHP4, NPRL2, NRXN1, PANX1, PEX6, PIK3R5, PLAU, PSMC2, RAB11FIP4, RAB3A, RC3H1, RPGRIP1L, SIGMAR1, SLC22A24, SPARC, SYT4, TCF15, TGFBR2, THBS1, TLR4, TNFSF11, VRK1

Column: NIHMS1554664-supplement-Sup_DataSet_6.xlsx-Go_Neuron_MDD-Unnamed_93
Genes (54): AAK1, AMBRA1, AP3B2, APC2, ASIC1, BCL10, CAMK2G, CDH4, CHD8, CKAP4, CNPY3, DNAI3, DYNLRB1, EPHB2, ERBB2, ESPN, FABP3, FAM89B, GRIK5, GRIN2D, GZMB, HAUS5, IFT38, KCNIP2, KLHL21, KYNU, LTO1, MAEL, MSTN, NAA50, NEK7, NSUN3, PAFAH1B2, PDLIM4, PFKL, RBM15, RFFL, SCN4B, SERP1, SLC22A12, SLC27A4, SLC8A1, SNAPIN, SNCA, SPATA6, SRGN, SUPT4H1, TCP11, TET2, THBS4, THOC7, TRPM4, UCN, ZC3H7A

Column: NIHMS1554664-supplement-Sup_DataSet_6.xlsx-Go_Neuron_MDD-Unnamed_94
Genes (53): ADD3, AKT1, ATP6V1B1, BHMT, BLOC1S6, C1QTNF12, C4BPA, CACNG7, CD81, CDH5, DNAH8, DNAJA4, DPYSL2, DTNA, EGR2, ELMOD3, ERCC6, FGD6, FGF1, FSTL1, GRIA2, HARS1, HNRNPA2B1, IRF4, ITGA10, IWS1, KCNC3, KCNG2, MYH15, NPVF, OBSCN, PCYOX1, PLA2G4F, PSMA3, PSMD6, RAC1, REC8, RPGRIP1L, RPP25, SETMAR, SHTN1, SIRT3, SLBP, SLC22A6, SMYD2, TAF1L, TAOK2, TARDBP, THRA, TLR3, TRPV4, VAV3, VPS25

Column: NIHMS1554664-supplement-Sup_DataSet_6.xlsx-Go_Neuron_MDD-Unnamed_95
Genes (53): ACVR1C, AGO2, AMIGO1, ANO1, APC, BTBD18, BUB1B, C4BPB, CAMKK2, CCP110, CDK9, CRY2, CWC22, DAGLA, DYDC1, EPHA4, ERRFI1, FARSA, FARSB, FZD9, GSTO1, HMGA2, HRG, HSPD1, IGFBP7, IRS2, KCNA1, KCNJ5, KIF15, KREMEN2, LGMN, LIN7C, MSH2, NLGN1, NRXN1, OPN5, PARP1, PI4KB, PRKCG, RIPK1, RP1, SCRIB, SLC5A5, SLU7, STRBP, STX1A, TGFB1I1, TMEM108, TRPM2, TTLL6, USP22, VDAC1, VSX1

Column: NIHMS1554664-supplement-Sup_DataSet_6.xlsx-Go_Neuron_MDD-Unnamed_96
Genes (53): ADORA2A, AHI1, ARRB2, BBS2, C3, CAMKMT, CAPN10, CDC40, CPAP, CTCFL, CTNNA3, DLG4, DRD2, DYRK1A, ENDOG, ERRFI1, GHRHR, GHSR, GTF2H5, GTF3C4, HSD17B12, IFNG, IL1B, ITGA9, KCNN1, LLGL1, MAP3K1, MYO6, NLGN2, P2RX2, P2RX4, PAPLN, PARK7, PDCD10, PIK3R3, PIP5K1A, PTK2B, RFC4, RNF139, ROPN1L, RPS6, SCNN1A, SLC26A6, SLC8A1, STT3B, TIGIT, TLR2, TRIP4, TSEN54, TUBB4A, VIRMA, ZMYND8, ZNF274

Column: NIHMS1554664-supplement-Sup_DataSet_6.xlsx-Go_Neuron_MDD-Unnamed_97
Genes (51): AGFG1, AP2A1, APIP, ATG7, ATP4A, BARD1, BEND3, BLNK, CACNB3, CADM1, CHRNA2, CTH, CTNNA3, CTPS1, DBNL, DDX60, ESYT2, GABRB2, GABRR2, GRK4, HAUS1, HNRNPK, IL1B, INHBA, ITGB1, KCNH1, KIF6, MAP7, MCHR1, METTL21A, MPC2, NFATC2, PCSK2, PINK1, PLA2G1B, PSMB5, PSMD6, RAB11A, RAP1A, RASAL3, RPL23, RPTOR, SHTN1, SIRT5, SNAP25, SYBU, TFR2, TYW2, USP5, VPS4A, WNT5A

Column: NIHMS1554664-supplement-Sup_DataSet_6.xlsx-Go_Neuron_MDD-Unnamed_98
Genes (51): ACOT12, ADNP, AKT2, ARL8B, BCL2L12, CATSPERB, CDC5L, CEP152, CHRNA6, DLG2, DYNC1H1, ENSA, FADD, GALR3, GCK, GNA13, GPM6A, GRIN2A, HAX1, HPN, HYAL1, ITPR2, KCNJ8, KIF27, LEO1, MAT1A, MICAL1, MKKS, ODF2, OPRM1, PARVB, PCDH9, PDPK1, PIM3, POR, PRMT1, PSMA6, PTRHD1, QARS1, RAD17, RBM24, SETD2, SHISA5, SIK3, SIPA1L2, SOD1, SUZ12, TRMT10A, USP3, WARS2, XPO5

Column: NIHMS1554664-supplement-Sup_DataSet_6.xlsx-Go_Neuron_MDD-Unnamed_99
Genes (51): ACSL1, ACVR1C, APBA1, ARRB2, BAG2, BICD1, CES4A, CHAC1, COL3A1, CTNND1, DCTN3, DEK, DNTTIP1, DONSON, DSP, DYNLRB1, FOXP2, GAD2, GNAI1, HVCN1, IL1A, IQGAP1, ITGB1BP1, ITPR1, KCNMB4, LRR1, MMP9, MTR, NDRG1, NOTCH1, NUDT21, NYAP2, ODAD1, PDE4B, PDGFA, POM121, PRDM7, PRKAA2, PTK2B, ROBO2, SCN1B, SETD2, SETD7, SLC26A8, SORT1, STXBP5L, SUCLG2, TARS3, TRPM2, UNC13B, WRN

Column: NIHMS1554664-supplement-Sup_DataSet_6.xlsx-Go_Neuron_MDD-Unnamed_100
Genes (50): ABI1, AKT1, ATG14, ATP13A1, ATP6V1F, BCL10, CACNA1C, CARNS1, CDC42BPB, CES3, CLIC5, CNOT1, CTCF, CTSZ, CXCL10, DCPH1, DCTN6, DENND1A, DNAI4, DVL1, EPHA5, GPLD1, HIPK1, ITPR2, KCNK1, KDM4B, KMO, LAMTOR5, MYO1C, NAE1, NPY2R, PCDHB13, PDGFC, PDK1, PFKFB2, PIK3CA, PLA2G4C, PSMC3, PTRH1, RBFOX3, RDX, RPTOR, SELENOT, SETD3, SIRT1, SMG5, SPCS3, STAT1, TM7SF2, TMOD2

Column: NIHMS1554664-supplement-Sup_DataSet_6.xlsx-Go_Neuron_MDD-Unnamed_101
Genes (51): ACSS1, ACTR1A, AHCYL1, ANGPTL8, ARAP3, ARHGEF10, ATP9B, BMP4, BTRC, CABYR, CASQ1, CDHR4, CES2, CHRND, CRH, DYNC2I1, EPM2A, GABRG2, GATA3, GDF15, GRB7, GRIK5, GRXCR2, HAMP, HAT1, HMGCL, HPCA, IARS1, INHA, JAK2, KCNJ2, KMT5A, LDLR, MAP3K2, NADSYN1, NSD3, PCNT, PDCL3, PHACTR4, PIK3R1, PRKACB, PRKG1, PSMA7, RACK1, SARNP, SPOCK1, TAOK2, TGFBR2, TMEM165, TOX3, UNC13C

Column: NIHMS1554664-supplement-Sup_DataSet_6.xlsx-Go_Neuron_MDD-Unnamed_102
Genes (51): ABL1, ACSM6, ANXA3, ARL3, ATF2, BRSK1, CD302, CLCN2, COPS2, CRNN, DARS2, DNAH11, EDN3, EGFR, F12, FOS, GDF15, HM13, HOMER1, ITGB1, JUND, KCNS1, LIPM, MCHR1, MCM7, MYOD1, NELFA, NUAK2, PCDH18, PLG, POLR1B, PRDM14, PTK2B, QKI, RAB11FIP2, RBM4, RELB, RNPS1, S100A8, SLC22A5, SLC26A2, SNX14, SYBU, TFR2, TRPS1, TSEN15, TTYH3, TWF2, UCHL1, VAMP2, WTIP

Column: NIHMS1554664-supplement-Sup_DataSet_6.xlsx-Go_Neuron_MDD-Unnamed_103
Genes (49): AGO3, ARG1, ASS1, ATP5MG, B3GNT7, CAV1, CCDC61, CCSAP, CNTFR, DENND5B, DLG2, FBXO22, FSHB, GLUD1, GRIA4, HSF1, KCNIP3, KCNK17, KCNMB2, LPL, MAEL, MAP3K12, MAP3K7, NFE2L2, NRP1, NTMT1, NTRK2, NUP62, PC, PKLR, PPP3CB, PRDM12, PTPRT, PYY, REG3G, RELB, RGSL1, SAG, SCN2A, SLC1A1, SLC26A6, SMYD3, SNRK, SOX4, TAOK1, TCHP, TFEB, TWF2, USP14

Column: NIHMS1554664-supplement-Sup_DataSet_6.xlsx-Go_Neuron_MDD-Unnamed_104
Genes (47): ADCYAP1, ARMC7, AVPR1B, CD164, COBL, DLST, DRC2, DYRK3, FARP1, FAT4, FN3K, FSD1, GRIA4, GSN, HSPD1, IL1B, KCNC1, KCNJ13, KIF3A, KIFC2, LIG4, LONP2, MAP2K2, METTL6, MRNIP, MTA2, NCS1, NMU, NNT, PNLIP, POLR2D, PPT1, PRKCD, RAP1A, RBM11, SCN7A, SESN2, SETD4, SLC26A5, SPAG17, ST3GAL2, STX1B, TBC1D15, TCF7L2, TSHB, URI1, ZNF304

Column: NIHMS1554664-supplement-Sup_DataSet_6.xlsx-Go_Neuron_MDD-Unnamed_105
Genes (46): ACAN, ALDH6A1, AZIN2, CAMKV, CD320, CDH13, CDK6, CHRNA10, COPS6, CSNK1A1, CTH, DBF4B, DRD2, EEF1AKMT1, FMN2, GRM1, HAX1, HSPB1, HSPD1, JUNB, KCNT1, KLF2, LRRC8A, MAPK1, MEIS3, MMP15, MUC4, MYL4, NCKAP1L, NGF, NPHP4, NRXN2, PAX8, PCCA, PLAAT3, PLCH2, PLXNB2, PPARG, QTRT1, RAB11FIP5, SLC1A4, SRMS, TET3, UTRN, WBP2, ZFP36L1

Column: NIHMS1554664-supplement-Sup_DataSet_6.xlsx-Go_Neuron_MDD-Unnamed_106
Genes (47): ACOT4, ADCY10, AKT3, ASZ1, B4GALT5, CCDC40, CFHR4, CHRNA1, CPT1A, DCHS2, DDX19A, FOXA2, GOT1, GRIN3B, GRM1, GRWD1, IFT56, IL18, KCNA5, KDM6B, KIF5A, LIPT2, MFHAS1, NSUN6, PAX5, PCSK9, PFKFB4, PICK1, PKD2L1, PLA2R1, PREX1, PRSS54, PTPRA, RELA, RYR2, SIDT2, SNRPG, SPATA6, SRSF10, STK17A, SYT4, TGM3, TMBIM1, TOPBP1, TRPM8, WASL, ZFP36

Column: NIHMS1554664-supplement-Sup_DataSet_6.xlsx-Go_Neuron_MDD-Unnamed_107
Genes (47): ADRA2A, ARHGAP40, ASAP1, B4GALT3, BECN1, CACNG6, CD8A, CDC73, CDK5, CEP41, CHMP4C, CSNK1D, CXXC1, DAG1, DGCR8, DNAJC2, EPHB2, F3, FBXO7, FFAR2, GLI3, GPS1, GUCY2D, HCN4, HMX2, HYDIN, KCNC4, KIF5B, MARS2, NPRL2, PAK1, PCDHB11, PIP4K2A, PNPLA2, POLR2D, PSMD9, PTPN22, SARDH, SCYL2, SLC6A4, SNAPIN, STAC, STK39, TIMM17A, TTLL11, USP10, WDR5

Column: NIHMS1554664-supplement-Sup_DataSet_6.xlsx-Go_Neuron_MDD-Unnamed_108
Genes (47): AADAC, ABHD17C, ACSF3, AKNA, AP1B1, ASIC1, ASIC2, ATG14, ATP8A2, BPTF, CFHR5, CRTAP, DDB2, DIS3L2, EIF2B5, EVI5L, FASTK, FBXL2, FDXACB1, FFAR1, GLRX3, GRIA1, HAT1, HPGDS, ITPR1, JUP, KCNQ4, KRAS, MTRR, MYO1E, NOS1AP, PCDHGA1, PNPLA1, PSEN2, PTPRN2, RAD21, RHBDL1, RNF20, SORT1, SSBP1, SUPT5H, TKFC, TNFAIP3, TRIP10, TRPM4, TTYH2, ZNF335

Column: NIHMS1554664-supplement-Sup_DataSet_6.xlsx-Go_Neuron_MDD-Unnamed_109
Genes (46): ABCG4, AJUBA, ANGPT1, APC, BMPR2, C5AR2, CACNA1A, CACNA1C, CACNG1, CAPN15, CHRNB4, CLOCK, CTR9, DALRD3, DNAH3, GNAT2, GNG13, GRIA1, HENMT1, ITGB1BP1, KCNC3, LIMD1, LIPF, MKKS, NEFH, NR1D1, PCDHA9, PDHA2, PEPD, PLAC8, POLG2, PRKACG, RAB3GAP1, SEPTIN4, SOCS6, SORCS3, STOX1, SYT10, TCAP, TIRAP, TMEM108, TNKS2, UNC79, VPS45, WDPCP, ZNHIT1

Column: NIHMS1554664-supplement-Sup_DataSet_6.xlsx-Go_Neuron_MDD-Unnamed_110
Genes (46): ADM, ADORA2A, ANO1, BCCIP, CACNG8, CCR7, CD36, CEP57, CGA, CHD2, CNTNAP2, DNAI3, ELOF1, EMP2, EPHA5, EZH2, GATC, GFI1, GNG11, GNMT, GPR61, HNF1A, LIN7A, LRFN2, MBD2, MTHFD2L, NFKBIZ, NPHP1, PANX1, PCDHA8, PFAS, PFN1, PGF, PIK3AP1, PKD2, PLA2G6, PRMT6, PRSS33, RABEPK, RNPS1, SCG2, SLC25A4, SUMO1, TAB1, UBC, WNK2

Column: NIHMS1554664-supplement-Sup_DataSet_6.xlsx-Go_Neuron_MDD-Unnamed_111
Genes (45): AARSD1, AHI1, BEST4, BNIP3, CDK4, CDK5RAP3, CNGA4, CPEB1, CPM, EEF1AKMT2, EEF1E1, FARSA, G3BP1, G6PC2, GLI3, GNGT1, HIF1A, HIKESHI, KIAA0319, KIF26B, LAMB2, LIF, LRP8, MAP3K7, MEIS2, MELK, NDST3, NFE2L2, NRG1, OTULIN, PCDHA7, PPP1R9B, PTRHD1, RBM15, RGS13, RNF213, SLC1A2, SLIT2, SNCA, TEK, TRIM28, TRPM6, TRPV4, USP31, ZFYVE19

Column: NIHMS1554664-supplement-Sup_DataSet_6.xlsx-Go_Neuron_MDD-Unnamed_112
Genes (44): ACSL6, ASIC1, ATM, B9D1, CD3G, CDK11B, CSKMT, DGKI, DLG4, DNAH12, DNMT1, EGR1, FGD3, FKBP1B, GOT2, GRP, HIP1, KCNA10, KCNA5, KIT, LHX2, LY96, MDM2, NOTUM, NRXN1, ODF2, PCDHA5, PFKM, PHF21A, PLK1, PNRC1, PRKAR1A, PYCARD, RAB1B, RIPK1, SRSF5, STK32C, STX2, TBC1D4, TDRD5, TENM2, TMEM59, TRIM46, UBA7

Column: NIHMS1554664-supplement-Sup_DataSet_6.xlsx-Go_Neuron_MDD-Unnamed_113
Genes (43): ACSM5, AGTPBP1, AMBRA1, ASL, ATP23, C9orf72, CABP1, CDH8, DNAJC13, DPY30, FIGN, GJA1, GNAI1, IFNG, KAT2A, KAT7, KCNH1, KCNIP2, KIF15, KMT2B, LACTB, MYO7A, NCF1, NEUROG1, NMUR2, PARK7, PCDHA4, PDP1, PIK3AP1, PIN1, PNLIPRP1, PSMD2, PTH1R, PTK2B, SERPINE2, SIGMAR1, SLC11A2, TCL1A, TLE4, TRPM4, TUBA1A, USP15, ZNF304

Column: NIHMS1554664-supplement-Sup_DataSet_6.xlsx-Go_Neuron_MDD-Unnamed_114
Genes (44): ACSM2A, ANO1, ANO3, ATP6V0A2, CDK12, CIDEB, CNIH3, COLEC12, CTSH, DCDC2, DOCK4, ELAPOR1, FOXO1, GLI1, GNAZ, GRIA2, HACD1, IFT20, INA, ITGA5, IWS1, KCNB1, KCNK4, KDM4C, KIF6, LIN28A, NPPB, P2RX4, PARD3, PCDHA2, PPARD, PRKCA, PTPN13, PTRH1, SIN3A, SLC2A8, SLC6A12, SPTBN5, STAT5A, STH, TAF5L, TELO2, USP8, WSB2

Column: NIHMS1554664-supplement-Sup_DataSet_6.xlsx-Go_Neuron_MDD-Unnamed_115
Genes (42): ADGRB2, ADGRB3, BAG3, BIN3, CALM2, CPQ, CYP17A1, DAPK3, DCP1B, DNAAF5, EPC2, FAM20C, FCER1G, GATA3, GGT6, IFT172, KCNJ5, NR0B2, NR5A1, OPRM1, P2RX4, PCDHA1, PLA2G2C, PLXNB1, PPARG, PPAT, PRKN, RAD51D, RNF112, RNF19B, SH3BP4, SHANK2, SLAIN2, SLC16A1, SLC8A1, TAMALIN, TRPV4, VPS33A, VRK1, WDR82, WNT10B, YME1L1

Column: NIHMS1554664-supplement-Sup_DataSet_6.xlsx-Go_Neuron_MDD-Unnamed_116
Genes (43): ATF4, ATP4B, CTSC, CTSV, DENND4C, DRD2, DYNC2LI1, EEF1A2, EIF4E, F2RL1, GHSR, GLP1R, GYS2, HJV, HSPB8, HTR1B, IL23R, KCNA1, KCNH3, KIF27, MCU, MFN2, NOTCH1, PDHB, PENK, PER2, PGLYRP3, PLA2G4E, PML, PRMT9, PTK2B, PWP1, RAN, SCN1A, SFRP1, SHANK2, SLITRK6, SMC3, SNX6, SNX9, TARS3, TENM3, YWHAG

Column: NIHMS1554664-supplement-Sup_DataSet_6.xlsx-Go_Neuron_MDD-Unnamed_117
Genes (43): AHI1, ARL3, ASB18, C2CD5, CASP1, CDC25B, CEP126, CHRNA2, CPEB2, DPCD, FURIN, GLRA3, GNG3, GPER1, GPLD1, GSTM4, IARS1, ITGB1, ITGB2, KATNA1, KCNMB4, LLGL1, MAP2K1, MPST, MYBBP1A, PCDHA13, PDE2A, PIGR, PLA2G2A, PLAT, PRDM9, SCNN1A, SETDB2, SLC25A27, SNAP25, SNX9, STK11, TAOK2, TFAM, TIAM1, TWIST1, UPF2, USP47

Column: NIHMS1554664-supplement-Sup_DataSet_6.xlsx-Go_Neuron_MDD-Unnamed_118
Genes (43): ACSL5, ADAM2, ADGRL3, AGO2, ANGPT4, APOA1, ASB7, BMAL1, CAPRIN2, CDK1, CSNK1G1, DISC1, DLG4, DYNC2H1, GABRA6, GABRB1, GGH, GHRL, GPM6A, GUCA1C, KAT7, KCNJ8, KCNK1, MAT2A, NDEL1, PCDHGC3, PDZD7, PLA2G2E, RAP1GAP2, RIC8B, S100A1, SAMTOR, SAXO1, SERPINA12, SH3GL3, SLC22A2, SLC38A1, TBR1, THBS1, TIAL1, TST, UBTF, WBP2

Column: NIHMS1554664-supplement-Sup_DataSet_6.xlsx-Go_Neuron_MDD-Unnamed_119
Genes (43): AADACL3, ADAM10, ATG7, BAG4, CACNA1D, CASP14, CHRND, CHST14, CLCC1, FER, GABRB1, GABRB2, GAD1, GPM6A, GRP, H3-3B, HMGCR, IRF4, KHK, LONP1, MAPRE1, METTL2B, MYO1A, NLRX1, NOTUM, OPRM1, PCDHGC5, PIP4K2C, PKIA, PLCG1, POC1B, RSPH4A, SAXO6, SNAP25, STK32A, STRA6, TBC1D14, TGFBR2, TLR5, TNFAIP3, TRIM37, UHMK1, VPS53

Column: NIHMS1554664-supplement-Sup_DataSet_6.xlsx-Go_Neuron_MDD-Unnamed_120
Genes (43): AGBL4, ARHGEF11, BUB1, CBX1, CDK5RAP1, CLC, CPAP, DYNC1H1, FASN, FBXL5, FCRL3, GLRA1, GRIK3, HVCN1, IFT172, IVD, KCNB1, KDM1B, LHCGR, LIPI, MAK, MAP1A, MTNR1B, MUS81, MYG1, NYAP1, PAN3, PCDHGC4, PIK3C2B, PRMT7, PTGIS, RIC8B, RMC1, RTF1, SLC4A9, SNX4, SPOCK1, SRC, SST, TCHP, TRAT1, TTYH3, WWP2

Column: NIHMS1554664-supplement-Sup_DataSet_6.xlsx-Go_Neuron_MDD-Unnamed_121
Genes (43): ABCB8, ACVR2B, AMTN, BBS4, BSN, CAMTA2, CCAR2, CEP135, CLOCK, CSGALNACT2, CUZD1, DYDC2, E2F1, EFNB2, GIP, HAUS1, HOMER1, HPN, HTT, IARS1, ITPR2, KCNMB1, KIFC2, KRAS, LRRC14, MAK, MAP3K2, MBNL1, NCOA2, NEDD9, NKX3-1, PCDHAC2, PDPK1, PLXNB1, PRDM5, RAB3GAP2, SCN2A, SH3GL1, SLC12A7, STARD13, TPH1, TRMT61A, TTLL13

Column: NIHMS1554664-supplement-Sup_DataSet_6.xlsx-Go_Neuron_MDD-Unnamed_122
Genes (42): AADACL2, AGAP3, ANKK1, ANXA1, APH1B, ASAP1, B3GNT2, BBS4, BMP4, CDO1, CEP85L, CLDN16, CLPB, DCTN2, DCUN1D3, DDX4, GABRR1, GRIK2, IPO8, IRS1, KCNJ2, KIF5C, MAP1LC3B, MAP3K12, NUMB, OPRM1, PCDHAC1, PGLYRP2, PMPCB, POMC, RAD54B, RYR2, SACK1D, SCN7A, SMARCD2, SNX27, SSTR5, TET2, TP53, TRIM67, TTLL3, UTRN

Column: NIHMS1554664-supplement-Sup_DataSet_6.xlsx-Go_Neuron_MDD-Unnamed_123
Genes (43): APP, ASIC3, CAP2, CCDC40, CES1, CHRNB3, CKAP5, CLCA2, CPVL, DDX5, DNAH10, DNAJB4, DNAJC3, ELOVL6, ENPEP, ESRRB, FGD5, GFI1, GNAT2, GPER1, HNF1A, IL1B, JAKMIP1, KCNIP3, KCNS1, KSR2, LARS1, LRP5, MBD2, MCM3, NEURL1B, NRSN1, ODAD2, OTOF, PCDHA11, PTK2, QRSL1, RAB13, RAB3B, SETD1B, STXBP5, WDR5, ZFHX3

Column: NIHMS1554664-supplement-Sup_DataSet_6.xlsx-Go_Neuron_MDD-Unnamed_124
Genes (42): ACSM4, ADCYAP1, APP, ARHGEF7, ARL8A, ASB13, ASS1, C3, CARHSP1, CDK5, CEP72, CHRNA1, CHRNA6, CLU, CTC1, EIF2AK3, EXOC2, GCG, GSTA4, IER5, JDP2, KAT2A, KCNK15, LRGUK, MAPKAPK2, METTL15, MINDY4, MYCN, MYO1C, MYO7B, NEUROD1, PCDHA10, PCSK6, PTAFR, RAB11FIP5, SBF2, SLC30A3, SLITRK5, SYT6, THY1, TMEM150C, WDTC1

Column: NIHMS1554664-supplement-Sup_DataSet_6.xlsx-Go_Neuron_MDD-Unnamed_125
Genes (41): AGT, AP4B1, AURKB, CASP2, CHST11, CLIC5, CTSS, DCANP1, EZH1, FBXL22, FOS, FSHR, FURIN, GABRB3, GRIK4, HNRNPU, ID1, IDO1, ITGAV, KCNJ13, KCNK17, MAPKAPK2, MARS2, PCDHA12, PDE4D, PELI3, PNLIPRP3, PRKACB, PTK2B, PUM1, RGCC, ROBO3, TACR1, TMEM108, TMUB1, TP53, TTLL6, USP3, VAV3, VSNL1, WHAMM

Column: NIHMS1554664-supplement-Sup_DataSet_6.xlsx-Go_Neuron_MDD-Unnamed_126
Genes (43): AGO4, APP, ARPC4-TTLL3, ASZ1, ATG7, ATR, BAALC, BAG4, BEST3, CD3D, CSNK1A1, DOCK2, DSEL, DTNA, FGF1, GLUL, GPR161, HCN4, HDAC5, IGFBP7, INHBB, KIF4B, KIF5B, LIPN, MARCHF1, MGMT, PARD6A, PARP1, PCDHGA12, PDGFD, PGLYRP4, RCC2, RRAS, SCN2B, SEC11A, SLC5A7, SLC6A6, SLC9A2, TIFAB, TP53, TWIST1, UCHL1, USP42

Column: NIHMS1554664-supplement-Sup_DataSet_6.xlsx-Go_Neuron_MDD-Unnamed_127
Genes (42): ADGRB3, ADORA1, APC, AXIN1, BLK, CBX8, CCSAP, CEP170, CFAP46, CHML, DBN1, DLG2, EIF2B5, FDXACB1, GFPT2, HASPIN, INAVA, KIT, LIPK, MOV10, MTMR6, MTNR1A, NPHP1, OPTN, PASK, PCDHGB6, PDP2, PIK3CD, PSMA2, RAD51B, RAPSN, RHOJ, RTEL1, SLC26A7, SLC2A2, SLC5A7, SUPT6H, TBCCD1, TRMT112, TRPV5, TUT4, UQCRC2

Column: NIHMS1554664-supplement-Sup_DataSet_6.xlsx-Go_Neuron_MDD-Unnamed_128
Genes (41): AADACL4, AEBP1, AGAP2, AHSG, ANXA1, ARL6, ATP6V0D2, CACNA2D4, CCN3, CEP63, CEP70, CKMT2, CSK, CSPG4, CXADR, FAM20C, FKBP10, GABRB3, GAN, GRIN3B, HJV, HYDIN, IFI16, KCNH5, KLF2, LARP1, LRP1, NKX6-1, NOL3, PCDHGA7, PHF12, POLG2, PSEN2, PTEN, RAB3GAP1, RASGRP1, SLU7, SNCA, TDRD12, TMEM175, ZC3H10

Column: NIHMS1554664-supplement-Sup_DataSet_6.xlsx-Go_Neuron_MDD-Unnamed_129
Genes (41): ACOT6, AIM2, ARRB1, AURKB, B4GAT1, CACNA1A, CACNA1C, CARM1, CNOT8, DHX9, FBXO17, FCGR1A, GATC, GPR132, KAT2B, KCNC1, KCNC4, KDR, LRP1B, MCCC2, MYO1H, NCAM2, NFKB1, NOS3, PCDHGA6, PFKFB2, PIK3R1, PITRM1, PRKAR2A, PRRT2, RAB6A, RASGRP1, RGS8, RHBDL3, SLC9B2, STXBP3, TEC, TRIP4, TTBK1, WASF2, WDPCP

Column: NIHMS1554664-supplement-Sup_DataSet_6.xlsx-Go_Neuron_MDD-Unnamed_130
Genes (40): ADM2, AFG3L2, AGO2, ARF4, CEP152, CHRNA10, CHST2, CYP19A1, DNAH1, DNAH12, DNAH3, DOCK10, FBXL7, KCNA6, KCNQ4, MTF2, MTHFR, NCBP1, NDUFAF2, NPHP1, NPNT, NSD2, PAK2, PARK7, PCDHGA8, PPME1, PRKAR2A, PRKCD, PTPRN2, RGS8, SCLY, SDK1, SELP, ST20-MTHFS, STAR, TDRD9, TP53INP1, TRPM2, UBC, XPNPEP1

Column: NIHMS1554664-supplement-Sup_DataSet_6.xlsx-Go_Neuron_MDD-Unnamed_131
Genes (40): AARSD1, ACP4, AKAP6, ATP6V0D2, B3GALT6, BEND3, BLMH, CACNG8, CARTPT, CFAP157, CHRM1, CNGA3, CNIH2, CREBZF, DDC, DLL4, F2RL1, GNAI2, IKBKB, IRS1, KCNA5, KCNC4, LEP, LMTK1, NEK4, PBX1, PCDHGA10, PLA2G4B, PLXNC1, PPARGC1A, PSIP1, RBP4, RBPMS, RNF114, SERPINE2, SLC5A9, SMYD2, STAR, VTI1A, ZFYVE27

Column: NIHMS1554664-supplement-Sup_DataSet_6.xlsx-Go_Neuron_MDD-Unnamed_132
Genes (38): ACTR1B, B3GNT4, CA8, CACNG6, CHEK2, CNOT1, CPD, CPT1C, DISC1, DRGX, DYNC1I1, EIF4EBP2, EPS8, GRIA1, GYS1, HADH, HUS1B, KCNA10, NMT1, NOTCH1, NUCLEOLIN, NUP98, OC90, PAK4, PCDHGA11, PRKACB, RAB6A, RAP1A, RIDA, RNF144A, SEMA4C, SLC30A8, SLC8A2, SNCA, SUZ12, TBC1D4, TET1, TLR3

Column: NIHMS1554664-supplement-Sup_DataSet_6.xlsx-Go_Neuron_MDD-Unnamed_133
Genes (37): ACSF3, ADRB2, BAG5, BLK, CAMK2D, CD28, CGAS, CLRN1, CYTIP, DCDC2, DNMT1, DRD2, DYNC1H1, EIF4EBP2, GPER1, GRM5, GTF2H1, H1-8, IGF2BP1, IL1B, ITGB6, KAT2A, KCNH1, KCNJ1, KIF5A, LRCH1, MYO1D, PCDHGB7, PKD2, PPP3CA, PRKD1, RELB, SERINC3, SUSD4, TMEM163, TRPM4, WLS

Column: NIHMS1554664-supplement-Sup_DataSet_6.xlsx-Go_Neuron_MDD-Unnamed_134
Genes (39): AARSD1, AEBP2, BHMT2, BLM, CCDC88A, COPG1, DRD2, ERBB4, FADS1, GABRA2, GLI1, GSG1L, HNRNPR, ICOSLG, ITGB1, KCNC2, KCNN3, KMO, MAPK11, MCOLN2, NFATC1, NLGN1, NRBP1, OPLAH, PARP1, PCDHA3, PDX1, PIH1D1, PKDREJ, PLD6, PRKACG, PRKCD, SETD7, SLC6A1, SPRY2, TMEM135, TRPM6, USP46, VMA22

Column: NIHMS1554664-supplement-Sup_DataSet_6.xlsx-Go_Neuron_MDD-Unnamed_135
Genes (38): ABCA5, ATP6V1G3, B3GNT3, BECN1, CCNE1, CCT4, CFAP91, CHD4, CHTOP, CLEC4E, CMTR2, CPE, DAB2IP, DNAAF5, F2, FKBP1B, GRID2, HCN3, KCNC3, KLHL1, MLST8, NLGN1, NPFF, NRG1, NSD3, PCDHGA9, PEMT, PRKG1, PSEN2, RAMP2, RIMS3, ROM1, SFI1, SPTBN1, STXBP4, TAS1R3, TDG, TOR1A

Column: NIHMS1554664-supplement-Sup_DataSet_6.xlsx-Go_Neuron_MDD-Unnamed_136
Genes (38): ADCYAP1, ADGRL3, ALCAM, ANO1, AP3M1, ARRB1, CEP290, CHST13, CLEC4D, CNGA3, CPZ, DNAH6, FER, GARNL3, GRIA4, HCLS1, IRS1, KCNIP2, KDM5B, KIF27, LARS1, LRP8, NLGN2, PCDH15, PCDHGB3, PRDM14, PRKD2, REN, RFX4, SCARA5, SETD2, SQSTM1, STK31, TARBP2, TICAM1, TXNDC9, WNT3A, ZNF304

Column: NIHMS1554664-supplement-Sup_DataSet_6.xlsx-Go_Neuron_MDD-Unnamed_137
Genes (37): ASF1A, BAHD1, CATSPER3, CCL21, CHRNB1, CHST15, CNGA4, DAPK1, DGLUCY, DNAJC7, DRD3, DYRK1A, F2R, GPR37L1, HGFAC, HSP90B1, INPPL1, KCNJ5, KIF18B, METTL16, MLPH, NLGN2, NTMT1, NUMA1, ORC2, PIP4P2, PPARG, PSMC2, QDPR, RHBDD1, RPS19, SCLT1, SCN1A, SLC2A1, SMAD4, TDRKH, ZNF830

Column: NIHMS1554664-supplement-Sup_DataSet_6.xlsx-Go_Neuron_MDD-Unnamed_138
Genes (37): ADI1, ASTN1, CACNA1A, CDC37, CHRNB1, CHRNB4, CPAP, CPEB2, CXCL10, DCTN1, DGKI, DIPK2A, DLG4, DNAAF2, DYNC2H1, ECE2, GLRA3, HHEX, KCNJ8, LARP4, MAP3K5, MYRIP, NACC2, NARS1, NCOR1, NFE2L2, NOD2, RNF8, SATB1, SCN3A, SERPINF1, SYTL2, TRAK2, UFSP2, ZFP36, ZFYVE27, ZNF804A

Column: NIHMS1554664-supplement-Sup_DataSet_6.xlsx-Go_Neuron_MDD-Unnamed_139
Genes (37): ADRB2, ALMS1, ANGPTL3, ATP6V1C1, BLOC1S5, CD14, CEP43, CHST6, CORIN, CREB1, CSF1R, CTSC, DNAI4, DNMT3L, FADD, GABRA6, GPHN, GRIA1, ITPR2, KCNJ16, KDR, LDLRAP1, MMP27, NDEL1, NMUR2, PFKL, POU4F1, PRDM13, PRKAA2, RDX, RPS6KL1, SACK1E, SETD3, SYT9, TAF5, WLS, YARS1

Column: NIHMS1554664-supplement-Sup_DataSet_6.xlsx-Go_Neuron_MDD-Unnamed_140
Genes (37): ADCY8, ATP7B, BCAS2, CACNA2D1, CARS2, CFAP54, CHI3L1, CSNK1E, EIF2AK4, EXOC8, FOS, FSHR, FZD7, GABRB2, GAP43, GMNN, HENMT1, HMGN3, HOMER1, KAT14, KCNB1, KCNS3, MYO1A, NKD2, NUP98, PIK3R2, PIM3, PREB, PRMT3, PTPRK, SIRT3, SP1, TIPE3, TNIP2, TRPM1, USP8, WTIP

Column: NIHMS1554664-supplement-Sup_DataSet_6.xlsx-Go_Neuron_MDD-Unnamed_141
Genes (37): ANO3, AOPEP, BLOC1S2, CD14, CD8B, CIBAR2, CNR1, DAG1, GLRA1, GPR61, GRIA1, GRM1, HAUS3, KCNJ2, KIF17, KIF5B, MAG, METAP2, MTA2, MTF2, PIK3C2G, PINK1, PRELP, PSAT1, RASGEF1B, SIN3A, SMYD3, SRF, SSX2IP, STARD13, STK39, TDRD5, TIMP4, TRPM2, TUBA1A, VPS13C, ZFP36L1

Column: NIHMS1554664-supplement-Sup_DataSet_6.xlsx-Go_Neuron_MDD-Unnamed_142
Genes (37): BCDIN3D, BRAF, BTG1, CABYR, CAPN10, CBFA2T3, CDC20, CDC42BPB, CHEK1, CNTNAP4, GIT2, GPR27, GSK3A, GSN, HAUS5, IGF2BP1, IRS2, KCNMB1, LTA4H, MACROH2A1, MAEL, MCU, MUC15, MYB, MYO18A, NPAS4, OLR1, P2RX4, PML, RNF34, SDS, SLC12A4, SLC2A1, TPK1, TTYH1, ZC3H12A, ZFYVE9

Column: NIHMS1554664-supplement-Sup_DataSet_6.xlsx-Go_Neuron_MDD-Unnamed_143
Genes (35): ACSL5, AMFR, ANO7, BCL6, CCSAP, CDC42EP5, CDK3, CENPF, CNIH2, ENDOU, GIP, GLS2, GPR160, GRK5, GRTP1, HMGA2, IMMP1L, KCNMA1, KCNS1, LSM6, MFGE8, MITD1, MPC2, MUC3A, MYO6, NEK2, PIP5K1C, PTN, SETDB1, SH3BP4, SPINK5, TET3, TRH, UCHL1, VAMP8

Column: NIHMS1554664-supplement-Sup_DataSet_6.xlsx-Go_Neuron_MDD-Unnamed_144
Genes (36): ADCY9, ARID5B, BNIP3, C2CD3, CAV2, CCN2, CENPF, CLDN17, EGLN1, EIF2AK3, ENSA, GABRR1, GHRH, GPR65, GSTK1, HNRNPK, IFT70B, IQGAP1, KAT2B, KCNH3, LDLR, PAX5, PINX1, PRKCE, PROM2, PRR5, ROCK2, SERPING1, SLC12A5, SLC16A1, SNF8, TAF1A, TOP1, UBB, USP5, VWC2L

Column: NIHMS1554664-supplement-Sup_DataSet_6.xlsx-Go_Neuron_MDD-Unnamed_145
Genes (36): ADAM8, APLNR, APOE, ARPP21, BBS4, BMPR2, CAV1, CD14, CHRNB3, CHSY3, CNIH2, DYNC1H1, ENTPD5, FOXP1, GLUL, GNAL, GRIA1, IFT46, INAVA, JAGN1, KCNK15, KCNMB4, KCNS2, LRRTM4, MED28, ODF1, POLR2D, PSMC3, REN, SAP18, SENP6, SHANK2, SPP1, TCTN2, WDR5, ZFYVE28

Column: NIHMS1554664-supplement-Sup_DataSet_6.xlsx-Go_Neuron_MDD-Unnamed_146
Genes (36): C2CD2L, CACNA1D, CAST, CDK5R1, CENPA, CHRNA6, COL4A2, DCLRE1B, FGF23, GRIN1, HSPA6, HSPB1, HTT, KCNK1, LIMD1, MBIP, MEP1A, MRS2, MTHFS, MUC7, MYL12B, NKX6-1, NTRK3, PAPSS2, PATL1, PIK3R5, PRKAA2, RAC3, SEMA4D, SLC24A2, SNX9, SPAG17, STK38L, TMF1, VPS11, ZNF335

Column: NIHMS1554664-supplement-Sup_DataSet_6.xlsx-Go_Neuron_MDD-Unnamed_147
Genes (36): ADCY5, ADCY8, AGTR1, ARHGAP17, CD34, CHRND, CTR9, DNAH10, EGFR, EPRS1, ERBB4, ETS1, FGB, GPR68, GRIK4, GRIN1, GZMK, HACD2, KCNJ6, KCNK17, KIF5A, MMP16, NLGN1, PEAR1, PKD2, PRKCD, RHEB, SESN2, STAT1, TADA1, TRIM46, TSSK1B, TUBA1A, VPS28, WDR35, WDR45B

Column: NIHMS1554664-supplement-Sup_DataSet_6.xlsx-Go_Neuron_MDD-Unnamed_148
Genes (35): ADAMTS3, ANXA1, ATP5IF1, ATR, BRSK2, CCDC92, CD300LG, CDK3, CHRM4, FAM161A, FKBP1B, GAD2, GNAQ, GPER1, GSTM2, KCNB1, KDM3A, LNPEP, MALT1, MYO1C, POLR2G, PRDM14, PRMT6, SCRIB, SGSM2, SLC10A2, SPTA1, STXBP5L, SYTL1, TBL2, TMC2, TRIP12, TTYH3, WDR35, ZP3
